Gene lists read by software from the paper's tables and supplementary files (Rummagene). Names were converted to human gene symbols, whatever the organism studied; row order is not kept.

Genes (5): B2M, HDAC9, HDAC4, HDAC7, HDAC5
Column: 42003_2024_6916_MOESM2_ESM.pdf-1-Target

Paper: PMC11450098
